Paper: PMC3022749
Source: Rummagene, which extracts columns of genes from supplementary tables. Genes are given as human symbols even where the study used another organism, and not in the table's order.

Column: pone.0016027.s001.doc-0-Primer_Name
Caption: Genes listed in **Table S1**  Primers used in qPCR reactions.(DOC)  Click here for additional data file
Genes (16): APOD AQP3 AR BMP4 FGF5 FKBP5 FST GAPDH IGF1 IL7R KLK2 LCN8 LRRFIP1 RERG SFRP5 TCEAL1

Column: pone.0016027.s003.doc-0-Gene_Symbol
Caption: genes that were changed by 2-fold or greater are identified in Table S2 and **Table S3**  Genes down-regulated by 2-fold or greater in WPMY-AR cells by DHT. * Indicates genes that were previously described to be androgen regulated.(DOC)  Click here for additional data file
Genes (81): ADAM12 ADAM19 ADAMTS1 ADGRA3 AK5 APCDD1L ASB5 AXL BEND6 BMP4 BNC1 CCL2 CDA CDC42EP1 CDCP1 CDH6 CLDN11 CPA4 CRABP2 CXXC5 CYP1B1 EMP1 EVI2B F2RL2 FAM180A FGF1 FGF5 FLNC FOSL1 FST GDF5 GEM GNPDA1 GPER1 GPRC5A GREM1 HMGA1 IER3 IL18 IL7R INHBA INPP4B IRS1 ITGA2 ITGA3 KCNK2 KRT34 LPCAT2 LPXN LSAMP LY6K LYPD1 MALL MAP3K7CL MLPH MPP4 MYPN NAV3 NEDD4L NT5E PAQR5 PDCD1LG2 PHLDA1 PLAT PLK2 RAB27B RGS4 RTL4 SHC3 SLC6A15 SLFN5 SMAD3 SNTB1 SPHK1 SPOCD1 TMEM158 TNFAIP6 VCAM1 VEGFC VEPH1 ZBTB38
